Paper: PMC9847498
Gene lists read by software from the paper's tables and supplementary files (Rummagene). Names were converted to human gene symbols, whatever the organism studied; row order is not kept.

Column: Table_1.docx-0-Gene
Caption: The list of our own designed primers and probes can be found in the **Supplementary Table 1**  Click here for additional data file
Genes (5): HPRT1, IL4, IL13, IL5, RPL32
